Source: Rummagene, which extracts columns of genes from supplementary tables. Genes are given as human symbols even where the study used another organism, and not in the table's order.

Genes (42): ADORA1, APH1A, APH1B, ATP1A1, AURKA, BCL2L1, CDK1, CSF1R, EGFR, FGF1, FGF2, HDAC1, HDAC10, HDAC2, HDAC3, HDAC6, HDAC8, HPSE, HSD11B2, HSP90AA1, IL2, KDR, LGALS3, LGALS4, LGALS8, NCOR2, NCSTN, PFKFB3, PIK3CD, PIK3CG, PIK3R1, PSEN1, PSEN2, PSENEN, PTAFR, REN, RORC, S1PR1, SYK, TACR2, TYMS, VEGFA
Column: table2.xlsx-Putative_targets_43-STAT3
Caption: Click here for additional data file

Genes (157): ADCY1, ADORA1, ADRA2A, ADRA2C, ADRB2, AP3B1, APAF1, APH1B, APOE, ARF1, ATP6V1A, AURKA, BAG1, BCL2L1, BDKRB1, BDNF, BPNT1, BSN, CALCA, CASP3, CD247, CDK1, CHRM5, CHRNA2, CHRNA7, CLOCK, CNR1, COX15, CPLX2, CREB1, CRHR1, CSF1R, DISC1, DLG4, DNAJC10, DNMT1, DRD1, DRD2, DRD4, EFNB2, EFNB3, EGFR, EPO, EPOR, FGF2, FMR1, FZD8, GABRA1, GABRB2, GABRD, GABRG2, GFAP, GRIA1, GRIA2, GRID2, GRIK1, GRM1, GRM2, GRM7, GSK3B, HDAC1, HDAC10, HDAC2, HDAC3, HDAC6, HDAC8, HEXA, HPCA, HPSE, HRH1, HSD11B2, HSP90AA1, HTR1A, HTR2A, HTR2B, HTR2C, IDO1, IL2, KCND3, KDR, KIF17, LEP, LGALS3, LGALS4, LGI1, MAOA, MC4R, MCHR1, MMP9, MRGPRX1, MT-CYB, MTOR, NCDN, NCOR2, NCS1, NCSTN, NETO1, NOS1, NPY, NR3C1, OPHN1, OPN4, OPRD1, OPRL1, OPRM1, OTX2, PANX1, PAX6, PDGFB, PFKFB3, PICK1, PIK3CD, PIK3CG, PIK3R1, PINK1, PLK2, PSEN1, PSEN2, PTAFR, RAP1A, RAP2A, REN, RIC3, RIMS1, RORC, S1PR1, SCN1A, SCN2A, SERPINA6, SHROOM4, SLC6A2, SLC6A4, STAT3, SYK, SYNJ1, SYT3, TACR1, TACR2, TACR3, TBX1, TCF4, THAP1, TOR1A, TPH1, TPH2, TRPA1, TRPC5, TRPV1, TRRAP, TSC2, TYMP, TYMS, UBE2A, VAMP2, VEGFA, WFS1, XK
Column: table4.xlsx-PPI-APH1A
Caption: Click here for additional data file

Genes (183): ADCY1, ADORA1, ADRA2A, ADRA2C, ADRB2, AIM2, AP3B1, APAF1, APH1A, APH1B, APOE, ARF1, ATP1A1, ATP6V1A, AURKA, BAG1, BCL2L1, BDKRB1, BDNF, BPNT1, BSCL2, BSN, CALCA, CASP3, CD247, CDK1, CHRM5, CHRNA2, CHRNA7, CLOCK, CNR1, COX15, CPLX2, CREB1, CRHR1, CSF1R, DISC1, DLG4, DNAJC10, DNMT1, DRD1, DRD2, DRD4, EFNB2, EFNB3, EGFR, EPO, EPOR, FGF1, FGF2, FKBP5, FMR1, FZD8, GABRA1, GABRB2, GABRD, GABRG2, GABRG3, GFAP, GLYAT, GRIA1, GRIA2, GRID2, GRIK1, GRM1, GRM2, GRM4, GRM7, GSK3B, HDAC1, HDAC10, HDAC2, HDAC3, HDAC6, HDAC8, HEXA, HPCA, HPS1, HPSE, HRH1, HSD11B2, HSP90AA1, HTR1A, HTR2A, HTR2B, HTR2C, IDO1, IFNA2, IL2, KCND3, KDR, KIF17, LEP, LGALS3, LGALS4, LGI1, LHPP, MAOA, MBD1, MC4R, MCHR1, MICU1, MMP9, MRGPRX1, MT-CYB, MTOR, MYL3, NCDN, NCOR2, NCS1, NCSTN, NETO1, NOS1, NPY, NR3C1, NRN1, NT5C3A, OPHN1, OPN4, OPRD1, OPRL1, OPRM1, OTX2, PANX1, PAX6, PDGFB, PER3, PFKFB3, PICK1, PIK3CD, PIK3CG, PIK3R1, PINK1, PLK2, PPT1, PSEN1, PSEN2, PSENEN, PTAFR, RAP1A, RAP2A, REN, RIC3, RIMS1, RORC, RTEL1, S1PR1, SCN1A, SCN2A, SERPINA6, SGCE, SHROOM4, SLC6A2, SLC6A4, STAT3, SYK, SYNJ1, SYT3, SYT7, TACR1, TACR2, TACR3, TBX1, TCF4, TDRD3, THAP1, TOR1A, TPH1, TPH2, TRPA1, TRPC4, TRPC5, TRPV1, TRRAP, TSC2, TYMP, TYMS, UBE2A, VAMP2, VEGFA, WFS1, WNT8A, XK
Column: table4.xlsx-Degree_of_nodes_in_PPI_network-Name
Caption: Click here for additional data file

Genes (47): ADCY1, ADORA1, ADRA2A, ADRA2C, APOE, BCL2L1, BDKRB1, BDNF, CASP3, CNR1, CREB1, CRHR1, DLG4, DRD1, DRD2, DRD4, EGFR, FGF2, GFAP, GRIA1, GRIA2, GRM1, GRM2, GRM4, GRM7, GSK3B, HDAC1, HSP90AA1, HTR1A, HTR2A, HTR2C, IL2, KDR, LEP, MCHR1, MMP9, MTOR, NPY, NR3C1, OPRD1, OPRL1, OPRM1, PIK3R1, S1PR1, SLC6A4, STAT3, VEGFA
Column: table5.xlsx-Degree_of_major_targets-Major_targets; table5.xlsx-Classification_of_major_targets-Major_targets
Caption: Click here for additional data file

Genes (5): ARF1, BDNF, GRM1, PLK2, TRPV1
Column: table3.xlsx-Drugbank-Gene_Name
Caption: Click here for additional data file

Genes (32): ADRA2A, ADRA2C, BDKRB1, CHRM5, CHRNA2, CHRNA7, CRHR1, DRD2, EPO, EPOR, GABRA1, GABRB2, GABRD, GABRG2, GABRG3, HRH1, HTR1A, HTR2A, HTR2B, HTR2C, IDO1, MAOA, MAOB, NR3C1, OPRL1, SLC6A4, SMPD4, TACR1, TACR3, TRPC4, TRPC5, TYMP
Column: table3.xlsx-TTD-Gene_Name
Caption: Click here for additional data file

Genes (139): ABCD1, ACAD9, ADCY1, ADRA2A, ADRA2C, ADRB2, AIM2, ALG9, AP3B1, APOE, ARF1, BAG1, BDKRB1, BDNF, BPNT1, BSCL2, BSN, CALCA, CASP3, CD247, CHRM5, CHRNA2, CHRNA7, CLOCK, CNR1, COX15, CPLX2, CREB1, CRHR1, DISC1, DLG4, DNMT1, DRD1, DRD2, DRD4, DUS1L, EFNB2, EFNB3, EPO, EPOR, FKBP5, FMR1, FZD8, GABRA1, GABRB2, GABRD, GABRG2, GABRG3, GAS1, GFAP, GLYAT, GRIA1, GRIA2, GRID2, GRIK1, GRM1, GRM2, GRM4, GRM7, GSK3B, HEXA, HPCA, HPS1, HRH1, HTR1A, HTR2A, HTR2B, HTR2C, IDO1, IFNA2, KCND3, KIF17, LEP, LGI1, LHPP, MAOA, MAOB, MBD1, MC4R, MCHR1, MICU1, MMP9, MTOR, MYL3, NCDN, NCS1, NOS1, NPY, NR3C1, NRN1, NT5C3A, OPHN1, OPN4, OPRD1, OPRL1, OPRM1, OTX2, PANX1, PAX6, PDGFB, PER3, PICK1, PINK1, PPT1, RAP1A, RAP2A, RIC3, RIMS1, RTEL1, SCN1A, SCN2A, SGCE, SLC6A4, SMPD4, SYNJ1, SYT3, SYT7, TACR1, TACR3, TAP1, TBX1, TCF4, THAP1, TOR1A, TPH1, TPH2, TRPA1, TRPC4, TRPC5, TRPV1, TRRAP, TSC2, TWNK, TYMP, UBE2A, VAMP2, WFS1, WNT8A, XK
Column: table3.xlsx-Depression_candidate_targets-PLK2
Caption: Click here for additional data file

Paper: PMC7917282
